Paper: PMC3001320
Gene lists read by software from the paper's tables and supplementary files (Rummagene). Names were converted to human gene symbols, whatever the organism studied; row order is not kept.

Column: grsb-2010-supp.xls-Sheet1-GeneGO
Caption: approximately 2.60% (1183/45383) of the total genes surveyed. The genes are listed in the **Supplement Table S1**
Genes (977): A2M, AAK1, AARS2, ABCA1, ABCA3, ABHD3, ABR, ABTB1, ACAD10, ACBD4, ACTN4, ADAMTSL5, ADAP1, ADAR, ADCK1, ADCY6, ADCY9, ADD3, ADGRG1, ADGRL1, AFDN, AFF1, AGAP3, AGK, AGO4, AGPAT3, AGPAT4, AHCYL1, AHNAK, AHNAK2, AKAP1, AKIRIN1, ALDH4A1, AMBRA1, AMMECR1L, AMOTL2, AMY2A, ANAPC1, ANKH, ANKZF1, ANO6, ANP32A, AP4M1, AP4S1, APBA3, APP, ARFGAP2, ARHGAP17, ARHGAP26, ARHGAP35, ARHGAP45, ARHGDIB, ARHGEF1, ARHGEF10L, ARID5A, ARL6IP1, ARMC7, ARSK, ASMTL, ASPSCR1, ASXL1, ATAD5, ATG16L1, ATG2A, ATG4B, ATP13A1, ATP13A2, ATP1B3, ATP2B2, ATP2B4, ATP5F1B, ATP5PF, ATP6V1C1, ATRN, ATXN2L, B3GLCT, B4GALT5, BAG6, BAIAP2, BAZ1A, BAZ1B, BCAM, BCAR1, BCL2L1, BCL2L13, BCL9L, BET1L, BHLHE41, BLMH, BNIP3, BRD2, BRSK1, BUB1B-PAK6, BUD31, C1GALT1C1, C2CD2, C2CD3, C3, CA12, CACYBP, CADM4, CALCOCO1, CAMKK1, CANT1, CAPN5, CARD10, CARD11, CASP2, CASP6, CASP8AP2, CBX5, CBX6, CC2D1B, CCDC28A, CCDC47, CCDC80, CCDC97, CCNB1, CCND3, CCNF, CD99L2, CDC23, CDC42, CDC42BPG, CDCA2, CDH16, CDK20, CDK5RAP2, CENPK, CEP350, CERCAM, CGN, CHAF1A, CHD3, CHERP, CHMP7, CHST11, CISD2, CKAP5, CLCN3, CLCN7, CLN6, CLNS1A, CLPTM1, CLSTN1, CLTRN, CNIH4, CNOT3, COL11A1, COL18A1, COL1A2, COL3A1, COL4A2, COL6A1, COL6A2, COQ7, CORO6, CORO7, COX10, COX6B1, COX6C, COX7A2, COX7A2L, CREB3L2, CREBBP, CRIP1, CRISPLD2, CRTC2, CRTC3, CSDC2, CSNK1G2, CSRP1, CSRP2, CSTB, CTNND1, CTSD, CUL7, CUX1, CWC15, CWC27, CXCL5, DAPK1, DAPK3, DBN1, DCP1A, DCTN1, DCTN5, DDB1, DDO, DDX24, DDX6, DEDD2, DEF8, DENND1C, DENND2B, DENND3, DENND4B, DEPDC7, DGCR2, DGKH, DHCR7, DHX30, DIP2B, DIP2C, DLG5, DNAI7, DNAJC12, DNM2, DOCK6, DOLPP1, DPH2, DRG2, DSP, DTD1, DUSP16, DYNC2LI1, DYNLL2, DYNLT2B, DYRK1B, ECD, ECE1, EEF2, EEFSEC, EFHD2, EFNA5, EFNB1, EGLN2, EGLN3, EHD2, EIF3C, EIF4A2, EIF4G1, EIF4G3, EIF5A, EML3, ENC1, ENOSF1, ENPP1, EPAS1, EPB41L3, EPHB4, EPS8L2, EPSTI1, ERBB3, ERO1B, ESM1, ESR1, ESS2, ESYT1, ETV4, EXOC8, EXOSC9, EXTL3, FASTK, FAU, FBL, FBXL6, FBXO7, FBXW5, FCHSD1, FCMR, FDPS, FEM1A, FGD3, FGD4, FHOD3, FKBP10, FLII, FLNA, FLNB, FOSL2, FOXJ2, FOXN3, FOXP4, FOXRED1, FURIN, FXR2, FZR1, G6PD, GABBR1, GAK, GAL3ST4, GALNT16, GANAB, GATAD2A, GCN1, GDI1, GDPD5, GEMIN4, GGA1, GHDC, GIGYF1, GIPC1, GIT1, GIT2, GLI1, GLYR1, GMPPA, GNG2, GNL1, GOLGA2, GOSR1, GPC1, GPRC5C, GPT2, GRAMD1A, GRAMD4, GRID1, GRINA, GRN, GRWD1, GSDMD, GSK3A, GTPBP1, GTPBP2, GUCY2C, GYG2, H3-3A, HACD4, HAUS8, HDHD5, HDLBP, HECTD3, HEG1, HELZ, HGS, HGSNAT, HIP1, HIPK1, HMGA1, HNRNPUL1, HOXB2, HPS1, HPS4, HR, HSPA6, HTT, HUNK, HUWE1, HYOU1, IDUA, IER2, IER5, IFT22, IFT88, IGF2, IL17RA, IL37, IL4R, INHBB, INHBE, INO80E, INPP5E, INPP5K, INTS1, INTS3, INTS5, IP6K1, IPO13, IPO9, IRAK1, IRF2BP1, IRF8, ISCU, ISLR, ITGA5, ITM2C, ITPKB, ITPR1, JARID2, JUND, KCNK5, KDM2A, KDM3B, KDM5C, KIAA0586, KIF1C, KIF20B, KIF3B, KIFC1, KLF16, KLF4, KLHDC8B, KLHL21, KLHL22, KLHL8, LAD1, LAMA5, LAPTM4A, LARP1, LARP4B, LARS2, LCMT1, LDLR, LDLRAD3, LEF1, LENG9, LGTN, LIF, LIG3, LIMK2, LIPG, LIPT1, LMF2, LMNA, LMNB2, LMO2, LMTK1, LONP1, LRCH4, LRRC28, LRRC41, LRRN2, LRSAM1, LSM1, LTBR, LYPLA2, MACF1, MADD, MAFK, MAGOH, MAML3, MAN2C1, MAP1B, MAP3K12, MAP3K14, MAP3K3, MAP3K6, MAP4, MAP4K1, MAPK1, MARK2, MARVELD1, MAX, MBD1, MBOAT7, MBTPS1, MCAT, MCM2, MCM3, MCM3AP, MDK, MED15, MED20, MED21, MEGF8, MEIS3, MEN1, METTL5, MEX3D, MGST3, MICAL1, MICAL2, MICU2, MIEF2, MLLT1, MMP13, MMP14, MMS19, MOV10, MPC1, MPRIP, MRC2, MRPL24, MRPL37, MRPL41, MRPL43, MRPL44, MRPL53, MRPS14, MRPS2, MRPS6, MRTFA, MS4A8, MSH6, MTBP, MTMR10, MTMR3, MYBBP1A, MYH14, MYH9, MYO18A, MYO1D, MYO1E, MYO9B, MYOF, MYOM3, NAA40, NAA60, NAALADL1, NAB2, NACC1, NAGS, NAT10, NAXE, NBR1, NCDN, NCOA2, NCOR1, NDRG1, NDUFA6, NECAP2, NECTIN2, NELFB, NES, NFATC4, NFE2L1, NFS1, NHERF4, NKIRAS2, NLRC5, NLRX1, NME1, NME2, NMNAT2, NOL6, NOTCH2, NR1H2, NRBP2, NRP2, NSD1, NSMF, NUDT12, NUDT15, NUF2, NUMA1, NUP214, NXPE3, OGDH, OLFML2A, OPLAH, ORC3, ORMDL3, OSBPL5, OSBPL7, OTUB2, PAK1IP1, PALB2, PALLD, PARP12, PARS2, PBXIP1, PCBD1, PCBP4, PCDHGB5, PCED1B, PCGF2, PCSK4, PDCD2, PDE1B, PDE7B, PDHA1, PDHB, PDXP, PEG10, PEX14, PEX7, PFKFB3, PFKL, PFN2, PGAM5, PGAP6, PGGHG, PGM2, PHF1, PHF12, PHF13, PHF19, PHF2, PHF5A, PHF8, PHKG1, PI4KB, PICK1, PIGG, PIGO, PIGY, PIK3IP1, PIKFYVE, PIP4K2C, PIP5K1A, PIP5K1C, PITPNM2, PITRM1, PLA2G6, PLAA, PLAC8, PLCB3, PLCG1, PLD2, PLEKHA4, PLEKHA7, PLEKHH1, PLEKHM2, PLIN1, PLOD3, PLTP, PMVK, POFUT1, POFUT2, POLD3, POLDIP3, POLR1H, POLR2A, POM121, POP4, POR, PPA1, PPFIA3, PPIH, PPIP5K1, PPP1R13B, PPP1R15A, PPP1R15B, PPP1R16B, PPP2R1A, PPRC1, PRDM4, PRDX3, PRICKLE1, PRIM2, PRKACA, PRKCSH, PRNP, PRPF40B, PRPF8, PRR3, PRRC2C, PSAP, PSD4, PSKH1, PSMB10, PSMB2, PSMB7, PSMC4, PSMD5, PSRC1, PTBP1, PTK7, PTPA, PTPN18, PTPRF, PTPRH, PTPRK, PTPRS, PTPRU, PTRH2, PTTG1, PYGO2, RAB15, RAB35, RAB5A, RAD54B, RANBP10, RANBP3, RAPGEF1, RAPGEF3, RAPGEFL1, RARA, RARS1, RARS2, RASAL1, RBBP6, RBM14, RBM19, RBM3, RBM4, RBSN, RCOR1, RDH5, REEP4, RELB, REPIN1, RGP1, RGS14, RHBDD2, RHOT2, RIN1, RIN3, RIOX2, RNASET2, RND2, RNF123, RNF157, RNF185, RNF215, RNF216, RNF26, RNPEPL1, RORA, RPAP1, RPL19, RPL22L1, RPL38, RPS19, RPS4Y2, RPS6KL1, RPS8, RRP12, RSPH3, RTEL1, RUSC1, RXRB, S100A10, S1PR2, SAFB2, SAP30, SART1, SART3, SBF1, SBNO2, SCAMP4, SCAND1, SDC1, SEC11C, SEC14L1, SEC24C, SELENOP, SEMA3F, SEMA4B, SEMA4F, SENP6, SERINC5, SERPINB8, SETD1A, SETD2, SETMAR, SF1, SF3A2, SGMS1, SGSH, SH2D4A, SH3BGRL3, SH3BP4, SH3BP5L, SHC1, SHF, SHISA5, SIAE, SIDT2, SIRAL1, SIX5, SKI, SLA2, SLBP, SLC10A3, SLC12A7, SLC16A3, SLC25A12, SLC25A19, SLC25A22, SLC25A25, SLC25A37, SLC35B3, SLC35C1, SLC38A10, SLC38A7, SLC39A13, SLC3A1, SLC41A1, SLC44A2, SLC52A1, SLC5A3, SLC66A1, SLC67A2, SLC6A9, SLC7A5, SLC8A1, SLC8B1, SLX4, SMAD3, SMAP2, SMARCC2, SMG5, SMPDL3A, SMYD5, SNAPC1, SNN, SNRNP200, SNRNP70, SNRPD1, SNRPD2, SNX12, SNX19, SOX10, SP2, SPATA20, SPC24, SPECC1, SPECC1L, SPEG, SPEN, SPHK1, SPHK2, SPNS1, SPNS3, SPPL2B, SPTAN1, SPTBN1, SQLE, SQOR, SREBF1, SREBF2, SRP19, SRSF7, SS18L2, SSBP1, ST7, STAMBP, STAP2, STAT6, STC2, STEAP3, STIM1, STK11, STT3A, STX1A, SUGP2, SUMO2, SUN2, SUPT3H, SUPT6H, SVIL, SYMPK, SYNJ2, SYNM, SYVN1, TAB1, TAB3, TACC3, TAF6L, TAOK2, TAPBPL, TATDN3, TBC1D10A, TBC1D31, TBC1D4, TBCCD1, TBL3, TCF20, TCN1, TCOF1, TEAD3, TEP1, TEX264, TFAP4, TFDP2, TFEB, TGFBR2, TGFBR3, THNSL2, THOC3, THRA, THRAP3, THSD1, THUMPD2, TIMM44, TJP1, TJP2, TKFC, TLE2, TLN1, TMC6, TMEM127, TMEM128, TMEM131, TMEM139, TMEM214, TMEM222, TMEM68, TMEM69, TMEM9, TNC, TNFAIP1, TNRC6A, TNS4, TNXB, TOB2, TOLLIP, TOP3B, TPCN1, TPCN2, TRAF7, TRAPPC1, TRIP12, TSKU, TSPAN18, TTC17, TTC21B, TTC38, TTLL1, TUFM, TWF2, TXN, TXNL4A, TYK2, UBA1, UBA7, UBE2O, UBIAD1, UBR4, UBTF, ULK1, ULK3, UNC13B, UNC45A, UNC5B, UNK, UQCRFS1, USP19, USP20, USP22, USP36, USP5, UXT, VARS1, VAT1, VCL, VKORC1, VPS16, VPS26B, VPS26C, VPS51, VWF, WASF2, WBP2, WDR1, WDR13, WDR24, WDR4, WDR55, WDR6, WDR62, WIPF2, WNK1, XPC, XPO1, YBX1, ZBP1, ZBTB4, ZBTB40, ZBTB49, ZBTB5, ZBTB7A, ZBTB7C, ZBTB9, ZC4H2, ZCWPW1, ZDHHC24, ZDHHC5, ZDHHC7, ZEB1, ZER1, ZFP36L2, ZFP64, ZFPL1, ZFTRAF1, ZFYVE26, ZFYVE27, ZHX2, ZMAT1, ZMIZ1, ZNF333, ZNF358, ZNF385A, ZNF395, ZNF404, ZNF438, ZNF444, ZNF507, ZNF569, ZNF592, ZNF629, ZNF74, ZNF768, ZSWIM4, ZYX
